Paper: PMC11868562 (part 4 of 4)
Gene lists read by software from the paper's tables and supplementary files (Rummagene). Names were converted to human gene symbols, whatever the organism studied; row order is not kept.

Column: 41540_2025_498_MOESM4_ESM.xlsx-AD-Node_Attributes
Genes (1855): SNX3 NDUFB11 METTL2A QTRT1 MRPS34 DUOX1 UBA1 PDCD10 MYL6 KMT2D DHX8 HSPD1 PHB2 SMARCC1 PHLDA2 LAMP2 PHF8 H2BC18 ZWINT LETM1 SH3BGRL3 CDK5RAP3 GET3 TRIM11 ELAVL1 ABCA6 ANGPTL4 RPL37A COL1A2 HSPH1 MRPL18 RPSA MRPL51 SLCO2B1 SYNCRIP PNISR ANKFY1 SUCLG1 AMDHD2 KRT32 H2AC13 CALCOCO2 ATP5F1B FARSA MT-ND4 PSMB5 NELFE CACYBP FABP9 EIF2A WDR74 NMI TMEM185B TPM3 EIF2S2 DCTN4 SREK1 SBF2 SCARA5 SARAF RPL5 PPIA KHDRBS1 STAU1 DGKZ TMEM208 UBFD1 TMEM131 UBE2D3 H2AC12 RPF1 IARS1 RUVBL2 SLIRP UTP20 ECHDC2 H3C13 ICE1 MT-ND4L BRK1 ZNF142 UBE2L6 RPL10 TMED2 LCP1 NOP16 RPL37 CDC45 IL6 GDI2 RAC1 ABT1 PPP1R14B SRP54 APOL6 SPOCK2 DYNC1H1 ARF4 RNF4 PAFAH1B2 UQCRB DNAJC8 CD53 IKBKB ADAM8 WASF2 SMARCB1 RPL31 PUS1 PRPF38B DCTN1 C11orf58 RIPK1 HNRNPK KDM3B C19orf53 NR2C2 SLC71A1 EXOC7 NSUN5 NSD1 PDCD11 SPRR2E IL12RB1 FUS COX7A2 SCAF11 GPD1 STX10 COX7C ATXN7L3 DHX37 UQCR10 CDC20 HYOU1 NUP153 MDH1 ACBD3 CD3G MRPS10 HECTD4 SNRPF DOK2 RPL6 IFRD2 TNIP2 RELA GANAB MT-ND1 SLC25A5 HNRNPH2 SMCR8 TRIM28 S100A11 FASTKD4 PTTG1 PRPF39 DDB1 PBK CHRD TLCD4 PTGFR EIF4G1 COX7A2L GLRX3 NAA50 RPL22 IMP4 MCM2 MED12 SMCHD1 UBE2G2 ACIN1 WRNIP1 RPL13 RPS3A NME1 RBM15B CSDE1 VPS16 HSPA14 WDR27 ATAD3A KLHL6 PSMB2 FNBP4 ANAPC11 COPB1 SLC39A7 SNRPD2 LPXN TAOK2 NFATC2IP CDKN3 ABCF2 NDUFB3 CTNNB1 PSMD8 CHCHD3 SUPT5H DSC2 DCN PES1 FMNL1 ELOVL5 SAMSN1 HERC1 WARS1 ELOC PRPF3 PSMC2 PDCD6IP EMC7 NDUFV1 CENPF H2BC11 SHC1 BRD4 H3C12 TUBGCP6 FGR USP39 UQCRC2 CCT7 XRCC6 ZAP70 PSMC3 EIF3E PARK7 ADAMTS10 ARID2 EIF6 EIF3A TCEA1 SLBP HIKESHI MATR3 BTAF1 COX6A1 ATP6V1A NAP1L1 PSMC6 IPO8 MCM3 CCNA2 DNAJA2 NDUFAB1 PNPLA5 PIAS2 PMPCA GNL3 ARCN1 PTBP3 GBP5 TMEM97 APOL1 AADACL3 DHX16 PRELID1 SPCS1 NDUFB7 CAPZA1 PAICS ATP13A1 COASY HBB GGNBP2 RTRAF KRT81 SCGB1D2 SAR1B POLE3 AKAP9 LIMA1 SYPL1 RALGAPA1 NIP7 HSPA4 KRTAP1-1 PSMD6 MKKS CTTN MFNG KRTAP19-3 GNLY EDF1 S100A7A ST13 EIF4G2 ARPC1A GADD45GIP1 COPS3 PARP9 NFKBIB TPM4 KRT33A USP15 USP25 DDX21 RWDD1 SF3A3 EP400 COPE PFDN5 ATP5PF SH2D1A SSR3 MYO1C RPS6 PPP6R3 MT-ATP6 BATF BIN2 NUCLEOLIN NAA20 NUSAP1 GZMB MMS19 GPS1 UBE2A NDUFB6 DNAJC5 RAB10 ATP5F1A PTPN7 NSUN2 TRMT112 SLK MANF RBBP4 H3C3 WDR46 KRTAP4-3 P4HB RPL13A IARS2 TMX1 NUDC RALGAPB CACUL1 LILRB5 URB1 CLTC FERMT3 RRAGA ZZEF1 USP34 DDX54 TIMM44 MCCC2 LCE1C AMD1 NEURL4 RNF41 LMNB2 DPH2 ADA2 KNL1 MYBL2 SDF2L1 HERC2 BPTF USP7 ST8SIA4 RPS14 IDH3B ASCC2 KRTAP3-1 KIAA0319L RPL19 GJB2 MRFAP1 RPL35 CD247 ZMPSTE24 KIF4A ARPC5L NRROS BTBD1 PSMA7 ARFGEF2 CNOT1 CPSF4 PAK1IP1 SERP1 CAPN1 GOT2 B2M NUDT21 ROMO1 TOMM22 IFI44 KRT83 SCYL2 DDX1 UBE2K SLC30A6 INO80 RNPS1 AKT2 SURF4 FAR2 CYBA MYBBP1A CYB5A TIMM17A UBE4A CNOT10 HCLS1 PSME2 RRP9 KRTAP4-6 XPO5 EPRS1 SPEN BRWD1 BTBD10 BIRC6 KEAP1 IL10RA COL4A1 CCDC14 ANKRD36C CKS1B PTBP2 EIF3L SUPT16H ALOX15B C1QB RPS15 KRTAP1-3 ITGAX UBAC1 CANX HNRNPAB RPL3 HNRNPL UBE2Z YWHAB RELB XIAP IPO5 SRP9 PLXNB1 CDK1 PSMD11 CREBZF CRELD2 BMS1 HDAC3 DKC1 MRPS22 KHSRP PECR USO1 CUL5 EIF3D VARS1 GRPEL1 ZCCHC8 STT3B KRTAP3-2 AURKAIP1 LTBR DDX39A RPL24 TMEM214 UBE2M PSMB8 DHPS KRTAP4-9 S100A12 CNFN KRT79 KPNB1 RPN1 RACK1 CXCL10 ATRX CD226 COX6C CYFIP1 FRYL GHITM MYL12A DCTPP1 METTL5 SMC3 RBM17 HERC6 U2AF2 RIOK1 POLR2B CCR4 SDHD VMA21 XCL1 USP33 NBN PHIP SF3B3 CYC1 PICALM BCL9L PLEKHO1 COX4I1 RBM22 KMT2E ABCA9 TNFRSF12A PSMC1 IL7R CHCHD2 HGS DAP3 ARPC1B KPNA2 SAMD9 MON2 RPS11 TIMM23 RAB35 HBA2 FTSJ1 SEC31B HRAS PCM1 PLSCR1 CCNL2 TRIP12 HLA-DMB COMMD6 JUNB PHAX ARHGAP9 GOLGA8A RPS2 SIGLEC1 SAP30BP MORC3 UTP3 CXCL6 RPS21 LTB4R2 ARHGEF1 BRIX1 KRT35 CAPZA2 TCOF1 PANK4 POLD2 MRPS23 ASPM RPS8 MGST1 TOP2A VCL UHRF1 RPS27 CHD9 SELPLG LOX PRF1 TRARG1 DTX3L EXOC5 KIF11 ATN1 GTF2F1 TRMT1 PPP6R1 DHX38 UTP18 SMAD2 FOSB EIF4A3 DNM2 CMPK2 KRTAP4-1 RUVBL1 CLK2 NDUFS6 CDCA5 GRB2 CIAPIN1 TRA2B NOP14 ATP6V1E1 SLAMF1 ATG4B BCAS2 ITGB2 IL17A MTA2 SRP72 SF3B2 CUL1 WDFY2 CIDEA RPL14 CXCL11 ARFGAP1 NUFIP2 H3C7 FOSL1 CLEC10A HLA-DPA1 IFI6 MCM3AP SAE1 SRSF11 CSNK1G2 MECP2 USP19 CD2BP2 TRMT10C ICOS CXCL1 ANKRD17 CST7 GTF3C5 NOP10 CLPTM1L PSMC4 NDUFB9 TPR UQCRC1 KRTAP11-1 PAIP1 RAB1A TMEM259 NDUFB10 JAK3 ASH1L DARS1 H2BC3 IFIT3 GSTP1 FKBP4 SRRM2 PHF5A NDUFA1 SENP6 RPLP2 RPL7L1 ABI1 TSG101 GRPEL2 C1QC YKT6 TTC14 RPL10A ATP6V0B SSH1 NARS1 TFE3 NRAS EIF4EBP1 AKNA PLRG1 UROD RPS6KA1 NOL11 APRT SRRM1 AHCY UBE2L3 MTDH SNRPD1 SLTM CDC50A E4F1 PTEN ATP13A2 HBEGF RBM39 IKZF3 PSMB6 KRT71 GMFG YWHAG HBS1L RNF139 GRSF1 CEP55 CSNK1A1 WDFY3 TAF1C TRAF3 RRS1 DCUN1D1 CD80 TAF1 ARPC2 UBA2 GGA1 SH3TC1 NDUFA8 COL1A1 PSMD4 SH2B3 NCOA6 UBE3A PAPOLA POLR2E CCNB1 WAC H2AZ1 RPL7A RALB FEM1B NSFL1C SERPINB4 TNFRSF1B DCAF13 AQR SRSF3 MCM5 HSPA9 GSPT1 SPAG9 H3C1 TMED9 FSCN1 KMT2C EIF4E2 SOAT1 MVP FBN1 PRRC2A PDGFRB MYO1F EMC4 PUM1 PARVG EIF5B LYPLA2 TRAM1 PHF12 H2BC13 H3C2 KRTAP9-9 PIK3CG CRK TUBB6 SNRPB ADAR RPL11 GOT1 SLAMF6 ZMYM2 GTF2E2 NHP2 UBASH3A ARID1B GAK NPTN RBM25 GOLGA8B ZNF521 ECE2 FADS1 NCOR2 BDP1 TAGLN KIFC2 RAF1 CD96 MX1 ELOB MRPL27 KDELR1 LENG8 IQGAP1 NDUFB1 PPIB MLH1 LONP1 ACAD10 DBNL MRPL13 RPS13 ANAPC2 HBA1 MTA1 WBP11 MIB2 CLASRP SZRD1 RPL27 FCF1 AWAT2 WIPF1 IL32 CLPP IKZF1 P2RY6 NOLC1 AP1G2 XRCC5 MRPS16 IL19 AAMP DDX18 KRTAP12-2 DDX49 H2AC11 YWHAQ AP3D1 BUB3 TIMM13 CSNK2A1 H3C11 KAT6A ATG9A PDCD5 PPP5C NONO GMPS NDUFB4 KRT34 CDC25A WDR3 SSR4 UQCRQ RRM2 SLC35B1 EBNA1BP2 MRPS35 EIF2S1 DCD IFI16 BOD1L1 TMCO1 PPP2CA CAMK4 PSMD14 OLFML3 NUP133 TUFM CREBBP USP42 MAK16 RPS9 YY1 FGFR1 KMT2A PPP1CA ACACA LCE3D FASN MRPS12 PUF60 PLIN1 CPSF2 EIF5A DAD1 VTA1 HNRNPA1 LAMTOR3 ARPC5 RBM5 GORASP1 S100A7 EIF3H AEN PSMD10 ITGAM PCNA LSM5 PTX3 ETF1 IRAK1 AIMP1 RRP12 MRPL37 GALNS C1QBP KRTAP17-1 TRAPPC3 YWHAE ATP5MG SET DAXX ZNFX1 PRCC DRG1 CCT3 ILF2 SNX20 IL2RA KRTAP4-7 H3C10 BAZ2A TXNDC12 MED15 RIF1 S100A9 ZFYVE9 SKIC2 CSK MORC4 RAB3GAP1 EMC3 RPL12 MAPKAP1 BLTP1 SNRPE ERCC3 SHMT2 TNFRSF4 SETD5 MRPL11 STX5 STING1 EIF3I TNFAIP2 TYK2 RNF111 CUL3 CAP1 EIF3F AP5M1 AUP1 TAGLN2 HSP90B1 G3BP1 NPM3 TXNL1 MRPL4 CMA1 NDUFS8 NTRK1 NACA CTCF NCAPG SRSF6 COPB2 KRT6C LRRC59 PDIA3 FTSJ3 UBAP2L NIPBL CBX3 HCK NUP214 IPO11 NCKAP1L ATAD2B ALOX5AP SNRNP40 CDK10 MT-CYB PLEKHG5 SSR1 PPP1R8 RPS25 FAM111B ZDHHC7 FYB1 NOL6 ATP5MK SENP5 FH ATP5F1C NUP155 DMXL1 VDAC1 CASP7 XRN2 KRTAP4-12 WDR82 LCK PSMD7 PDIA6 FLI1 KRT74 EEF1B2 UQCRH KRTAP2-4 SNX12 CDC123 AFF4 FASLG RPN2 ABCF1 DNAJC7 PTPN23 API5 EPS15 XPO6 TIMM50 SCAF8 HARS1 RPS27A NR4A1 RPS6KA4 AREG DDX23 PPP4C PRMT1 SLA EPHA2 PREB SSBP1 HSPBP1 PPA2 IST1 VPS4B KIF20A CFD LMNB1 VDAC3 USP24 ARID1A DLG1 STK11 CLUH PLAA YIF1A ATP6AP2 CNOT9 SMG6 TPI1 HEATR5B RPL32 PDIA4 GAPDH ANKS1A ARGLU1 YME1L1 AKAP11 OSMR BCCIP ERH TARS1 IL17F DNTTIP2 ANKRD36 KRT16 RTCB SFSWAP CNOT4 MACF1 TNFRSF9 HSBP1 MELK HLA-DPB1 DERL1 NDC1 HAT1 SGTA DYRK1A SRSF7 GPATCH8 PNPT1 KRT8 H2BC17 SERPINE1 PRKAR2A IL2RG DDX56 KRT38 EIF4B MICAL1 AHSA1 SBF1 ZC3H15 CFL1 KRTAP9-4 CC2D1A TCF3 BYSL SNRNP200 PCMT1 PPP1R15B PDS5A TIMP3 ANXA2 RPL29 ANAPC5 PSMD13 AP2M1 CIDEC CTPS1 NCOR1 PIP CD37 TCP1 SCAF4 NOC2L CLEC3B KIF23 KRTAP19-5 UBA52 CCT5 CLK1 CYTH4 LUC7L3 AKT1 PIK3CA RAE1 SYMPK SELENOT ATP5PB MMP12 RPLP1 PPA1 H2BC5 SEC61B DEK RPLP0 PSMB7 RPL21 IRF8 RAD23B LCE1B PRPF40A RPL27A BCAP31 F13A1 LTB4R ARPP19 APC PSMA3 PAFAH1B1 SPCS3 NOP9 SDHB CD1B OAS2 EEF1A1 DNMT1 SCYL1 ARF3 MT-ND2 COL6A2 RAB18 S100A16 HCFC1 NR4A2 EIF3J LSG1 CCAR2 SMU1 RPS5 SEC23B HSF1 KRTAP4-4 ATP2C1 MYL12B HUWE1 DHX30 TTC1 TOMM40 RPS15A RPS7 VAPA PCNT STIP1 EHF ATP6V1B2 CD164 UTP15 H2BC12 CHMP4B ABHD17A GORASP2 CCT6A XCL2 PLCH2 DRG2 EIF3K KRT27 CAPRIN1 ARL8B MRPL20 RPF2 RNF40 BCR SEC16A KRT19 VPS35 GATAD2A GNAI3 UBR4 EEF2 COPZ1 ENSA CXCL8 HAO2 ACSL1 APOBR CTNNA1 CSE1L STRAP VAMP3 HNRNPC PURA ACTR1A RASAL3 WDR5 FABP4 SLC39A1 GMPPB CD74 RNMT ATXN2 COX6B1 LCE1A ARHGAP4 MAP4K1 TRMT6 NDUFS4 CCL22 SPINT2 ALDOA ITK EWSR1 ZFYVE26 RAC2 FANCI RPL15 MRPL3 NDUFS2 SAP18 AP1B1 RAB11A STX4 RPS6KA3 CDC42BPB ZFP91 DOCK2 KRT6B PSMD1 VAV1 SNRPD3 CLK4 TOP2B CLPTM1 RHOT2 XRN1 LURAP1L CD48 RPS20 PSMB3 PIK3C2B CLEC4A DUOXA1 CCT2 RIOK2 UBL5 CDK16 RPL4 FZR1 TRAF7 GNL2 VPS13D ANK2 AARS1 ARAF DHX9 MYO18A GTF2A2 LCP2 WDR36 KDM2A CDC42 TIMM21 ACTB HTT TMED10 DUS1L DENR ATP5MJ CS ZNRD2 EIF3G CSF2RB RC3H2 ZNF831 DHX29 SUPT6H LAPTM5 LYZ PPP2R1A AATF DMTF1 MYSM1 RPL39 TRIM26 ATP6V0D1 PNO1 SCGB2A2 ECHS1 UBE2V2 SIGMAR1 MAGT1 PPP1CC PFDN6 RAB22A UTP6 RSAD2 GIGYF2 UBXN7 COPS4 DDX27 PUS7 CCDC124 SBNO2 THOC7 MOB1A COXFA4 USP1 NF1 HMGB1 SNRPC MRPS15 CYCS NUP205 CLTA SFPQ ECPAS S100A14 ACTL6A TUBGCP2 AK2 FANCD2 LARP1 CWC15 TM9SF3 NFKBIE TCF20 APPL1 BAZ2B ENO1 MCM7 PRDX1 ABRAXAS2 VCAN UTP11 MRTO4 METAP2 PIKFYVE IER2 ELAC2 KRTAP2-2 SPRR2A ENOPH1 PSMA5 RANBP6 IL4I1 SEC24C ANKRD11 CD83 PSMC5 TAP1 SPDEF LTB VDAC2 CD3D KHDC4 PCID2 PSMD3 ZFR UBE2J2 RANBP3 RBM8A TFG RSRC2 SPTY2D1 MAP3K7 EIF3M RPRD2 NCAPH SF3B5 RSRP1 SETD1B SKA1 SNX6 ACSBG1 ERGIC3 MAML1 EIF3B MSN CALR RARS1 SNRPG CD177 NFKB2 MRPS7 KRT82 COX5A SRSF1 HLA-DRA CLNS1A PBRM1 FADS2 KRT86 GRAP2 MTCH2 SSRP1 KRT25 EIF4E ARFGEF1 SASH3 IRF3 CSAD AXL MAP2K2 VPS13B ARPC4 FAM120A VBP1 POLR1F HLA-DMA RANBP1 MRPL17 RPL26L1 NAA15 GTPBP4 MTPN KRT85 ACAP3 NIPA2 RPL23A CDC27 DNAJC3 CDC37 SUB1 PDAP1 TOX4 KMT2B BPNT2 YBX1 PIK3C2A PSMD12 FLII XPOT RAB6A RAN VCP CDC6 MTREX TESPA1 ABCE1 ATP5F1E TXNDC17 PSMB4 SART1 UBR5 UPF1 USP5 EMC10 VPS25 GOLGB1 UBE2C CARD11 NPM1 PRPF4 RPL30 RPL35A PDS5B DLAT BUB1B LDHA TRIM10 H3C8 SAMD4B SOS1 DNAJB12 ARPC3 COPG1 MTOR DSG1 PTPN11 NUP85 UBE2N PDZK1IP1 PSMB1 TIMELESS SEC61G H4C8 HINT1 CCT8 CTSZ MED13 LMAN2 FYTTD1 NUP188 PSME3 USP16 IDH3A CDK4 MCM10 POLDIP2 HYAL4 LTN1 OAZ1 PGK1 COTL1 LATS1 KARS1 TSN HNRNPM RPL18 CNBP RERE KRTAP1-5 SPRR2G HSPA8 UQCRFS1 DTYMK PRPF8 S100A8 RPS19 SRM RHOA PIK3R5 LRPPRC ATP5PD BRMS1 MACROH2A1 WDR43 SF3A1 SUGP1 TNPO1 NOP56 KRT18 EP300 ZNF592 ATP6V0E1 SPG7 H4C3 CYB5B DLGAP5 PA2G4 DICER1 PPP1R12C MORF4L2 PRKAG1 ILF3 CD1C RPS6KB1 H2AC16 NDC80 CCR7 PFN1 H2AC8 MRPL47 CAPZB SMARCA5 YTHDF2 TSR1 TMC8 HNRNPF OS9 PSMD2 TOMM70 CIITA UBE2D2 PPIL1 NOP2 LCE3E RBM42 GOLPH3 STAG1 PI4KA MRPS5 AGL CLIC1 DNAJB11 CXCR4 PLAT GFM1 CDC5L CCL1 DCUN1D5 ATF3 PPM1G USP8 FASTKD2 NSD3 C1R CCAR1 SPN CD3E RPS24 GATAD2B UGGT1 PSEN1 SCFD1 ATXN2L COX8A NDUFS3 HAVCR2 LYAR SETD2 TM9SF2 PAN3 TRIM15 CEP350 KRT28 PGAM1 TPM2 PGM2 UTP14A RPL36 DES FBLN1 SEC61A1 PIP5K1C DDOST BRPF1 SMG5 DNM1L POLR2L LCE2B OLA1 HTATSF1 AP2S1 DMWD NOL10 FPR3 INSIG1 PLCB2 CD84 RPL34 THRSP H2BC9 IFIH1 INPP5E POMP CDK12 GALE RNF123 RAD54L2 TCHH RRP1B COX5B KPNA6 PRR12 SEC13 COPA CD2 H2AC4 PKM KAT7 CPSF7 SYF2 SP3 HMBOX1 CTLA4 H4C4 EIF2B5 HSP90AA1 CTBP1 ADNP SEC11C PTGES3 MGRN1 PSTPIP1 JAML CD34 FBLN5 AP3B1 ITGAL DUSP3 EFTUD2 E2F4 ILKAP UBR3 FAU SCAMP3 IGIP ALOX15 H1-5 COL4A2 EIF5 RRP15 ARF1 GIPC1 PRC1 KIDINS220 UXT PCNX3 TRIR SHOC2 NCAPG2 MTMR6 NOP58 ADSL DHX15 CAND1 UBE3C SUDS3 TEPSIN MAPK1 RRP36 H2AC14 PWP1 NAT10 TRIB1 PPP1R16B ATP5MC3 HNRNPUL1 SPI1 MCMBP KRT33B TXNDC9 CD6 IMP3 RPL23 DNAJC11 RPS18 MED13L DSC1 AP1G1 SERBP1 PCSK7 WDFY4 RNF10 BUD23 SLU7 DDX6 IPO7 SNRNP70 CTSG SUGP2 RPL38 NIFK NOTCH2 COL6A1 CMPK1 TMPRSS2 DHX40 CIC ZMAT2 SND1 ANKRD12 PHB1 APEH TRRAP GRWD1 UBN2 PHF21A OTUB1 NUP98 NUP62 HNRNPU CCT4 CHTOP CNOT7 RALY NAE1 TOMM20 NCLN MT-ND5 COL3A1 FSTL1 TK1 SSU72 ZPR1 KRTAP9-8 DOHH IL27RA ANP32E ACADM H2AX WDR1 H2BC14 SNRPB2 CORO1A ARHGAP35 MYO1G ARHGAP45 H2BC15 TELO2 FBXW11 TBCA CD209 MMADHC COPS2 SF3B6 SMG1 SHPRH PDHB NDUFAF4 SH2B1 IMMT SERPINB3 GPATCH4 RTF1 RAB21 ERP44 RPP40 STAB1 HMGN1 HEATR1 PSMA4 TIMM8B OSTC KRTAP9-3 FBXW5 USP10 PPP1R3C RPL7 NDOR1 FURIN CCNB2 KRT26 SPRR2D KRT6A H4C2 GART COP1 ELOVL3 PLEK ALYREF SLC25A3 RPS12 RAB25 KRTAP3-3 LDLR HSP90AB1 RPS3 PI4KB POLG LTAP1 MRPL39 PTPRC PRKCI ATG3 TBL3 SPTLC1 MIEF1 MYH9 CD28 MDH2 NAPA IL4R COX7B HIPK3 ZNF598 STOML2 SEL1L RBX1 OGT CSTF1 YARS1 PTBP1 C1S PSME1 CXCL13

Column: 41540_2025_498_MOESM4_ESM.xlsx-RS-Node_Attributes
Genes (848): SOX7 NPL UBE2S CNN1 SLC25A20 LYZ UHRF1 ASAP2 WARS1 FERMT3 CPT2 WNT2B KRTAP4-3 ARPC1B STAT1 ACAA2 PNPLA3 CYB5A ACADVL NUS1 ALDH1A3 C3AR1 COBL SDHC KATNAL1 PLEKHA5 SC5D MCCC1 PLIN2 PIK3CA KCNMB4 APOBEC3G EI24 IFI35 GZMK ID4 KRTAP9-8 PPP1R3A PPIF CHP1 CSRP3 TMX2 PTPN21 MAP4K1 CXCR4 TCEA1 ITK MX1 KIF2C HMGCR SCGB2A2 SELL UPB1 SCGB1D2 SPRR2B P2RY10 ACAD8 SUGT1 CYP39A1 ARHGAP25 MED13L SOAT1 LCP2 HOXA5 TMBIM6 MMAB CD96 MTOR PSMA7 ZNF148 FCER1G CYBA SLC35A2 CKM FAR2 FBXO9 KRTAP11-1 TMED10 KRTAP3-1 IKZF1 MRPL41 FBN1 CCL4 HLA-G TFEC GNPAT DAP3 SRXN1 UBQLN1 TLCD2 TACC2 KRT35 EIF2B3 DLD TPSAB1 APOL6 MCTS1 SLCO4C1 SPTAN1 IKZF3 JDP2 PURA MTCH2 COL5A2 JAG1 FAXDC2 HUNK GZMA IL32 GIMAP4 LILRB2 LIN7B CCDC80 AGPAT3 ACOX2 SUOX POU2AF1 FASN PCP4 HLA-DMB HAVCR2 CD59 CD8A NCKAP1L PSMA5 PBX3 KRTAP9-3 ECI2 PSME3 FABP5 MZB1 FADS2 COL3A1 KRT81 SPRR1B GIMAP1 CANX REEP5 CD3D KDM5C PCTP BAG1 UQCRC2 AWAT1 FOS PTPN3 TNFSF13B KPNA2 KLK10 ANKRD50 DECR1 PIK3C3 ALAS1 ACAT2 FA2H ALOX5AP FGR MSRB1 KLHL41 PGM1 SP110 KRTAP9-4 ALAD DDO EIF3K IL4I1 PC TLR2 CD74 WDR77 MOGAT1 KMT2E IFI6 THEMIS2 HADH SLC15A1 NCF4 RTP4 APOL3 DSTYK TTN HOXC9 HOXA1 HSD3B1 GATA3 COQ9 C1QB CKS2 UBE2C ELOVL3 CCND1 KRTAP4-5 GBP5 CYBB CTSC RAB15 CD83 SLC38A2 KLC3 TAP2 SURF4 APOC1 MT1H TPD52 SNX20 SOX6 DDR2 DSG1 BIN2 LGALS3BP FGFR2 PGD S100A7A HOXA7 TMEM97 SERPINB4 LAT CLSTN1 ATP5MC3 CSF2RB TMC8 XIRP2 LAPTM5 TLR8 SASH3 DHCR7 PSME4 SNX10 S100A7 SLAIN2 KRT74 LMOD2 ABHD5 ENO1 TPI1 SPARC MYH11 C1S SERPINB3 CYCS RAPGEFL1 FOXN3 DLG2 ZEB1 ACSL5 KRTAP1-3 MYO1F GPD1 HAO2 IRF8 PGK1 KRTAP4-12 AIM2 ST8SIA4 AAMDC PMVK B2M TRAT1 DNMBP EPHB1 OASL HSPA9 SLC25A1 ISG20 GOT1 RBP4 PCCB COX5B SNX24 KRTAP9-9 TST IRF9 SSBP2 BTD CXCL9 SLC35B1 COQ4 HLCS C1R C1orf162 DNAJB2 CRIP1 ECHDC2 ATP5F1A MECR CCR1 FPR3 PDHA1 TRDN ORMDL2 STAG2 MYOT PXMP2 C1QC XAF1 PTPRC GK5 NIT2 ROPN1 CLMP MCC MRPS11 SMURF2 TKT DGAT2 GSTZ1 FZD5 FBXL3 SYNPO2L SRGN ACSL3 TNNT3 GPR183 PSMB3 TMEM176A PVRIG SUCLG1 NRAP KRTAP4-4 PM20D1 HOXC6 ATP5PF CD48 SMPX CIDEA HLA-DPA1 SLA GCLM RNASE6 CCR5 NDFIP2 IMMT C1QA ARHGAP9 SPRR3 CLEC7A PEX3 HLA-A MAGI1 GK OSBPL6 ACO1 HLA-DMA PPM1A GPR65 HOXA3 KIF13A CEP55 WIPF1 SLC5A6 BPTF SAR1B ZNF652 LCP1 KRT6B PARD3 APOL1 TYMP COTL1 STAR LYN IDI1 HOXC10 PKP1 ATP5F1B AGPAT1 KAT6A TIMP2 COL17A1 BNIP2 TMEM132B MAL2 PKLR GAL3ST4 KRTAP4-7 ATP12A TMED5 MCCC2 KRTAP4-1 DOK3 IFNG PI3 MYL2 KYNU COX8A PDHX GBP4 LPXN PRF1 PRR9 GPT2 HOXB7 RDH11 APMAP BCAP31 IL26 EVI2B LILRB1 PXMP4 LPAR1 GLUD1 CDKN3 CASQ1 SELENOS SLC25A5 PGRMC1 CXCL11 MT1X IL18BP PRSS27 LCN2 KRT79 CNOT2 PDZK1 KDM5A SLC7A7 OLFML3 TRAF3IP3 GIMAP6 IDH1 SLAMF7 TET2 HOXA10 WAC COL1A1 DST ACADM KRTAP4-9 MYOZ2 G6PD PAIP2B PSMA4 ACTG2 ANKRD1 BMP2 IL7R UBE2L6 PTPN13 PTPN14 AHNAK2 SETD2 ACSS2 IL10RA IFITM3 EXPH5 TMPRSS11E CNDP2 SERPINA1 AGTRAP ARHGAP36 OAS2 IGIP NR3C1 TRIM14 MYD88 ASB5 NDUFS3 CD2 ACAA1 AIF1 CD247 PARP9 KRT85 RRM2 ARHGDIB FITM2 ECH1 PLAAT4 CLEC2D BIRC3 ISG15 TBL1XR1 OTUB2 AUH CD52 SLC15A3 GMFG HLA-B SRGAP2C GPI MS4A7 SH2B3 HLA-F GBP1 SLAMF8 ADTRP VEZF1 MGST1 CD53 RABGAP1L TULP3 MYH2 MYL1 PARD6G MSMO1 GSTM1 ACSBG1 LY6E GLUL EBP KRTAP3-2 CD84 UBIAD1 RHPN2 BCKDHB TOM1L2 CALHM6 SLC31A1 AGTR1 ANKMY2 KRTAP3-3 PSMB8 RTCA MAF KLK13 LRCH1 BCL2L10 TRIM22 TNFRSF17 UBN2 NFAT5 DTX3L ELOVL5 MRPL4 HCLS1 SLC25A35 PTPN22 DIRAS3 MYBPC2 IRF1 PPP1R13L CEBPD WNT4 NDUFS7 DUSP16 PYGM ACSL1 TAGAP SPIDR MYL11 HMGCL ETFDH FBP1 MPC2 MPC1 LY96 SPRR2G FLAD1 PGAM1 IDH3B LILRB3 GPR84 GATD3 CDIPT SLC25A15 ICAM3 IFI27 CCL5 HMOX1 CYC1 TM7SF2 EMC3 MT1F TYROBP SLAMF1 AKR1A1 CPNE3 MS4A6A CD3G SLC25A11 TOMM22 NTAN1 LIMCH1 S100A9 KRT6A KIF2A TLCD4 RAB1A TPSB2 COX7B CFB NSDHL PDXK NLRC3 CAMSAP3 BCAT2 TCN1 ATP5MK TIMM50 RAC2 NDUFA9 ITGAL PLEK KRTAP4-2 LAMB4 KRTAP1-5 LDHD CD163 PLIN5 FYB1 ZBTB20 FOXP2 KRTAP2-1 UBR4 LPIN1 KRT71 TMEM135 MYOZ1 USP12 THRSP ARID1B COL1A2 ICAM1 MEF2A SPRR1A PSMB7 SCO1 RTF1 PSMB9 NDUFV1 GZMB H2BC12L PLAC8 IFITM2 ACTA1 TMEM41B DOCK2 DUSP1 COMTD1 FBXW7 SELPLG AJUBA EIF1AX HLA-DOA SP8 TNNI1 SNX13 ATP5PB CDK1 EPSTI1 CXCL10 DCXR IDH2 HCK NOP16 IDO1 PLIN1 SNCA ME1 GSTM2 ACSM3 MDH1 TPM3 SLC25A3 JAK3 NADK COL5A1 EPHB6 CCR2 SRD5A1 KRT33B LPCAT3 DLGAP5 PDHB HILPDA PRDX2 BARD1 TSPAN6 CREG1 DCN ALOX15B ADAMDEC1 ITGB2 MPEG1 BRD3 SAMM50 EMP1 PLD1 IFITM1 GLDC ACTN2 CNDP1 ZNF395 DSC3 DOK4 SLC25A6 MS4A4A TCAP RSF1 CTSB CD86 PPP2R5E TLR1 HCST MX2 AOAH AKNA TMEM208 PTPRCAP SGK2 DHRS11 CD14 DSC1 IFI44 UBE2A PARP14 PSMA3 HLA-DRB1 RAB23 HADHB GIMAP2 SLC25A18 AP2S1 SAP18 OTUD1 TENT5A BCL11B NDUFS2 H2BC12 ACACA ENO3 PBK PSMC4 GNAI1 RXRA LTB LNPEP IGSF6 AKR1B10 S100A8 ACP5 PPARG NIPBL EVI2A KLHL6 KMT2C RER1 TCIRG1 KRT27 ALDOA CORO1A HACL1 THEMIS KRTAP17-1 SH3GLB1 CSTB CSF2RA WNT7B SH3D19 CHST11 ACSS3 HLA-DRA MT1G FDFT1 KRT25 RCSD1 MNDA LAMTOR4 ACLY PDSS1 YY1 TMEM176B KRTAP1-1 CHP2 CA3 PSME1 PLSCR1 GSK3B LCK NFIC LMOD3 MAML2 NFIX LRG1 IFI44L IL12RB1 SAMSN1 PECR CDHR1 ROPN1B CS PPM1B SCEL IL36G MRPS25 TCF4 CD274 ATP6V0C HMOX2 AZIN1 RHOH HK2 MRPS7 INSIG1 CTSZ GLUD2 FH GNA11 COX5A MRPS16 ABRA PNLIPRP3 GJB2 MRPS12 CTSS UQCR10 MCAT CRAT TNFRSF1B TMEM33 MRPL12 TAP1 KLF4 SETD5 PCDH7 CCL19 MOGAT2 S100A12 HLA-DPB1 SMAD4 FDPS KLK6 PGAM2 BBX AURKA TCHH PHIP KRTAP4-8 CAVIN4 PREX1 HMGCS1 SOX5 ATP6V0B PEX11A WDR47 CST7 APOL2 PSMB10 PSMB2 UQCRQ BZW1 FSTL1 DHCR24 HLA-C CCNB2 TALDO1 ACOT4 IFIT3

Column: 41540_2025_498_MOESM4_ESM.xlsx-53_common-Unnamed_0; 41540_2025_498_MOESM4_ESM.xlsx-53_common-Unnamed_4; 41540_2025_498_MOESM4_ESM.xlsx-53_common-Unnamed_8; 41540_2025_498_MOESM4_ESM.xlsx-53_common-Unnamed_12
Genes (53): NCKAP1L ITGAL COL1A1 PBK DSC1 FH CCNB2 LCP1 UHRF1 ARPC1B KRT6B RRM2 DCN CYCS SPRR2G DOCK2 SCGB1D2 TPI1 S100A7 KRT6A PTPRC B2M FSTL1 CD53 CD3G GJB2 ATP5MK COL1A2 IKZF3 COL3A1 IL10RA TNFRSF1B CD3D CD96 NOP16 ATP5MC3 CDKN3 COX5A SERPINB4 C1QC OLFML3 FBN1 SERPINB3 CXCR4 CD2 COX7B SAR1B CDK1 LAPTM5 SCGB2A2 SLC25A5 UQCRC2 LCK

Column: 41540_2025_498_MOESM5_ESM.xlsx-55_Significant_Regulators-Unnamed_0; 41540_2025_498_MOESM5_ESM.xlsx-55_Significant_Regulators-Unnamed_12
Genes (55): TEAD1 PTPRC DMD ERBB2 SELPLG TP63 RHOA TNFRSF1B SAMSN1 PPP2CA EDNRA NOTCH3 FAT1 IRF6 CRYAB MET YBX1 KITLG INSIG1 CDH1 APP DDR2 HNRNPK PTPN11 ITGAL PTPN6 YAP1 IRF8 ELOVL5 CD3E DSP CD2 KLF5 DCN FGFR2 CXCL12 STAT1 SFRP1 IL10RA USP7 LCK IKZF1 EHF COL1A1 BMP7 EGFR FASN RAC1 FN1 CCR5 FCER1G TWIST1 PLP1 CCND1 ESR1
